Paper: PMC9771721
Gene lists read by software from the paper's tables and supplementary files (Rummagene). Names were converted to human gene symbols, whatever the organism studied; row order is not kept.

Column: mmc3.xlsx-Tanespimycin_-_DMSO-Protein_Names; mmc3.xlsx-DipG-DMSO-Protein_Names; mmc3.xlsx-CHIP_KO-Protein_Names
Caption: Quantified Proteins 2 Dip G Tanespimycin
Genes (1758): CLU, RTCB, PTPRA, ATP5ME, AIF1L, PARL, MARK2, CYB5A, MED23, DLD, IKBIP, DDX28, ARL2, NUP54, GET4, PWP1, NUDT16L1, ILF3, HEBP1, GTF2I, UQCC2, NFU1, FAHD1, RUFY1, TUFM, SCAF4, DBNL, MED4, ICMT, MYEF2, CPSF7, ZMYM2, PDS5A, HNRNPU, XPOT, ABCF1, PPM1A, DDX50, RAB18, ZC3H4, HMGN2, ZFR, MSI2, PRC1, ABCD1, PSMD3, RAP2B, DHX15, COMT, PSMD2, BID, LYAR, FXN, TBCD, GLRX3, STX5, THYN1, NSDHL, HSPB8, VASP, LMAN2, CPSF6, MFN2, VDAC3, TMOD3, CAP1, HCCS, TBL3, BLVRB, ACSL3, SC5D, PON2, ATF1, WASF2, EIF3I, UBE2O, PNO1, FAT1, APOE, PRSS8, BCAP29, RFTN1, PAWR, RNF13, SNX3, ITCH, PYCR2, STT3A, AUP1, CAND1, ALDH5A1, MYO19, GATA3, SUOX, ETFA, TTF2, RBBP4, UFD1, SSH3, FXR2, PCNP, CHDH, TRIR, SYNE2, PDIA6, AIMP2, PPIL3, DGUOK, TRAP1, ERBB2, IPO4, SRP68, CMC2, UPF1, EPCAM, PHF5A, RCE1, NENF, HACL2, DDX52, H2AX, EHD4, SDHB, HEXB, SRSF3, BTF3, CALU, AP3M1, SCP2, PSMD5, SPAG1, DHCR7, ECSIT, ARPC5, GTPBP4, LYN, FUBP1, ARF4, BAZ2A, USF2, HCFC1, ACAA1, CSDE1, HLA-A, GCDH, MRPL58, HM13, MGST2, THOC7, LAS1L, SCYL1, UBXN4, H1-0, BAK1, ESRP1, THOC6, CUL2, PPIB, TIMM23, P4HTM, STAG2, EXOC4, ATP5MG, MT-CO2, U2SURP, PABPC1, DDX41, DDX1, TXNRD2, SYPL1, EED, NIP7, NCBP3, IST1, UQCRH, ERP29, TEX10, IDH3G, EMC4, TFAM, PTPRF, AP3D1, ERMP1, RBP2, IDH3B, NPLOC4, NUP62, MLEC, COX16, GNA13, PNPO, MESD, MYDGF, PRPF31, EIF3L, SCFD1, ASNS, UBE2Z, PARP1, CSTF1, PIGX, CUL3, CLCN3, ST14, ABCF2, SART3, CNBP, PXMP2, SMC2, RAB3D, TMED7, TPR, DAD1, PCBP2, EIF3A, OPA3, NPM1, TMA7, PTPRK, RRM1, BASP1, CNDP2, HMGN4, LIN7C, MUC1, PXDN, BLMH, UFC1, GET1, COPS5, PSMD1, AHSA1, RRP1B, KIF23, CREG1, TXNRD1, SFPQ, PTMA, PTTG1, TFB2M, BAZ1A, CD151, MTX2, TOP2B, STOM, COQ8A, DPM3, MYO5A, MGRN1, LYPD3, ATOX1, STRAP, PDIA3, MYH10, VWA8, AP2M1, PDK3, GGH, CHD1, KNOP1, H2AC25, WDR33, COX8A, UFM1, NAGK, ADCK1, P2RX4, NSA2, FAF2, VAPA, RCC1, COX5A, CNPY2, RBM4, MT-CO3, ISOC1, DMAC2, PRMT1, GYS1, ADRM1, NFIC, NAA50, NOP53, NONO, NDRG1, SNX1, SRPK2, MT-CO1, ECI2, PTGES2, PALS1, CERS2, SUPT6H, UQCR10, DDX10, RCN1, RAB25, MOV10, EHMT2, NOP58, STUB1, MED1, ENSA, LONP2, GSTK1, DCTN2, PRKDC, CYB5B, GLRX5, SUN1, NUBPL, MICOS13, TAF15, DDX51, POLR2B, SLC31A2, SEC13, CHD4, INTS5, PABPC4, PLOD3, DDX46, THOC3, TMX3, SF3B5, OSTC, CLPB, ADAM9, PHF14, MFF, MREG, GFM1, CISD3, PIGU, PDP1, MCEE, RRBP1, MEST, ATP5PD, SACM1L, ACOT7, SYNC, AP2A1, PECR, LSM4, PRPF19, ABCG1, CLINT1, BRD1, THEM4, CPSF1, LSM1, PTGFRN, PPME1, NOL9, LUC7L, DNPH1, NAMPT, SENP3, GSTO1, WIZ, DDX47, KAT7, CKAP2, RRS1, CLIC1, BIRC5, APEH, AP1G1, MRTO4, MAK16, ALYREF, SNW1, KYNU, HMGB1, MBOAT7, ATP6V0A1, SLC44A2, MYOF, HSBP1, DHRS4, RCC1L, SCRN1, RTN1, PDIA5, MCM6, MCUR1, PSMD7, CLCN7, HUWE1, STX6, PABPN1, CLN3, PMPCB, HEXA, DDAH2, CD47, PREB, RPA1, CDC73, GLOD4, GRN, VPS35, EMD, C1QBP, RBM42, SCO1, LEMD3, STAT1, FBLL1, PDCD5, CPNE1, TSPO, CTSA, ALG9, RFC3, PRDX4, HMGCL, PFDN5, MEPCE, GLMP, OXA1L, HPRT1, FXR1, BCCIP, ETHE1, NUP98, FKBP2, OPA1, DERL2, RDH13, ARPC2, RAB1B, CPT1A, KEAP1, RAB10, UBE2N, SCO2, PSMD9, VPS45, LSM8, COPG1, RFC4, HTRA2, SULT1A1, AAAS, BCL7C, PEBP1, DDB2, DDR1, HACD3, HNRNPM, MGAT2, UTP20, GPD1L, PHF6, TKFC, MCM7, GCN1, PPIL1, MPZL2, EDF1, HACL1, EXD2, AATF, ANXA6, UBE2I, NEURL1, HDHD3, SRSF5, AGR2, HID1, CSE1L, MGST1, PFDN6, STK24, AP3B1, U2AF2, NPM3, SIDT2, UBE2M, TAPBP, UBE4A, NOP16, SGPL1, SPG7, POLR2A, SMU1, TMED2, TTYH3, SRSF9, DNM2, ACOX3, STMN1, PRKRA, TRIM24, LSR, FUT8, MYH14, NRBP1, TPBG, INTS11, SUPT5H, KIF5B, COPA, SUMO1, MCCC1, PTPA, UBR4, HADHB, BDH1, COIL, SFXN4, NIT2, RRAS2, LYRM7, CYCS, UTP11, NQO1, TJP2, DMAC2L, TMLHE, PGAM5, MTA3, DDX27, ARF1, WBP2, CSNK2B, RAC1, DDB1, G3BP1, RMND1, POLR2G, PFDN4, MTA2, RBM3, SUN2, PNPT1, ALDOA, NLRX1, GSTM3, HNRNPR, GFPT1, TOR3A, PDS5B, RGS11, DCAF7, POP1, RRAGC, ARMC1, BCAP31, AIFM1, PPP6R3, FOXK2, PAK2, LMNB1, UCHL5, NHP2, HK1, TCEA1, TMEM9, CXCL12, ECPAS, PTGR3, EDC4, YIF1A, ISG15, SRP14, MLF2, LDAF1, TCF25, ABCA3, TIMM44, APOB, PFDN2, RALB, NUTF2, RAB35, CENPB, STRBP, COX6C, TPM4, PTMS, BCL2, VTA1, YLPM1, SYNM, ATP6V0C, CHMP6, SLC44A1, ANO6, GHITM, IPO7, CD59, CUX1, KDSR, XRCC1, PODXL, CNPY4, STX4, HSDL2, ITPR3, WDR11, ESYT2, ABCB7, ACAD8, EIF3F, HNRNPF, TWSG1, HAT1, SYTL2, PHB2, ERAL1, SUGP2, TOMM20, THOC2, URB2, ARL3, ENY2, LMNB2, CNOT1, KYAT3, ARL1, THOC1, DAAM1, NSF, NUP37, ITM2B, SRRM1, CEBPZ, OXLD1, VDAC2, CIB1, CSN2, UTP3, CETN2, HELLS, PURA, MRE11, OS9, DECR1, NCOA5, OSBP, TSFM, GNA11, SAR1B, PHC3, TWF1, PLOD1, NUP58, UBL3, ETFB, WDR75, TXNIP, EEF2, CBX1, MMS19, ATAD1, RPN2, ABCC5, COQ6, GLYR1, HMGB3, UMPS, ACOX1, HACD2, ASPG, EPPK1, DHX30, UGDH, IFI30, MICU2, ACAD9, SF3B6, PRDX5, TRNT1, MANF, STX8, PPP1R12A, GPAA1, ING4, VAC14, SPTBN1, YKT6, ATP9A, RHOD, GAMT, CDK9, DCAF8, DPP3, COPZ1, ARL6IP5, OXSR1, NOL6, UHRF1, GDE1, PHF2, STX3, MEAK7, KLC2, CHP1, ALG8, COPS4, SAE1, BAG6, TPT1, ARID2, NFKB1, HADHA, XRCC6, NME2, STX7, CREB1, NOP56, G6PC3, OCLN, NOMO3, PSME3, COX5B, BZW2, GRK6, ADNP, SNRPD2, MATR3, SLK, MCM5, EMC2, RAB5B, DNLZ, FIS1, NUDC, SIN3A, TRA2B, TMED9, AHCTF1, NDC1, SPG21, RSF1, XPC, VRK1, PIGO, TRIP12, SOAT1, MPC2, DCPH1, HLTF, ELAVL1, PGAM1, PLIN3, ACADS, RAD50, RPRD2, BPNT2, SLC30A1, SKP1, CDS1, CHMP5, SON, AP1B1, PAM16, ZNF22, CHID1, ABCB6, VAMP8, PHB1, TPP1, SEC62, EEF1G, ISYNA1, MRM3, MAVS, SLTM, RAP1GDS1, AHCY, SRRT, ACSS3, DDX21, RTN4, COPB1, ERBIN, CHERP, SNX27, PSMD8, TUSC3, LSM2, RCC2, MT-ATP8, ERH, PYM1, TKT, TMED3, PISD, CNPY3, ERP44, PRPF3, GNL1, MBNL1, HNRNPD, KRI1, BAMBI, UBA1, VAMP7, BPHL, SRP54, DCUN1D1, PPIA, ILF2, TIMM13, BRD4, DPP7, SRP72, TSTD1, SNTB2, RRP12, UNG, EPHB4, PDCD4, LBR, ZW10, USO1, TMX1, H1-10, TOR1B, CD58, MCM2, XRCC5, ERBB3, WBP11, ISOC2, CCAR1, EI24, HMOX2, PRDX6, SGTA, ARL8B, BZW1, WDR5, CANT1, TIMM10, HARS1, TIMM9, TRAPPC14, SDF2, ECE1, RRP36, CAB39, RING1, DUT, RALA, MYL1, ZMPSTE24, SF3A3, CDC37, PSMD6, PIN1, BPNT1, BOLA2, RCL1, DDX6, BOLA1, VAPB, RAB1A, PELP1, PURB, PDE12, RTN2, CLCC1, MOGS, HDAC2, PTBP1, RRAS, ARPC4, AQR, LASP1, TIA1, BCAS2, CIRBP, KTN1, NOP14, P4HB, SFXN3, MOB1A, UTP4, RAB5C, NSUN2, TOR1A, RAB8A, ALG1, CELF1, SRSF7, HIBCH, CCT6A, SF3B4, CKAP5, CD44, GPD2, NCBP1, OVCA2, RMDN3, OTUB1, NXF1, LARP1, RPL14, TFRC, TRIM28, ACAT1, GALNS, SF3B1, NSD2, COQ8B, BAG5, CKS1B, PLD3, MFAP1, TRPS1, CTCF, GPX8, CPNE3, FLOT1, FLNB, BST2, MSRA, FKBP9, SUPV3L1, PDCD11, GNPNAT1, COX14, EIF3B, STIP1, KIF22, RHOB, DERL1, SORBS3, B3GALT4, MAT2B, BMS1, S100A6, DIDO1, AKAP8, CAPG, VAT1, REEP5, MICU1, SGPP1, RCN2, BRCC3, ABCD3, SRRM2, BOP1, CPSF2, CTBP2, MTCH2, ADK, IDE, LETM1, EHD1, ANXA2, NPDC1, PREP, TXNL1, MMGT1, WDR74, TRRAP, REEP6, GAK, RBM47, YIPF4, PHPT1, EMC7, HGS, PIGT, MPHOSPH10, NBAS, UBQLN2, PBRM1, QSOX2, RHOT1, GSTZ1, MYORG, TOMM40, TMTC3, SPCS3, CBR1, PUF60, GRHPR, NUDT5, FAS, CD9, CSN3, NUDT6, IDI1, SAFB, HLA-C, SRPRA, KDM2A, TNPO2, CD55, CTBP1, GPT, DLG1, RTN3, XPO1, NCEH1, EIF3H, PA2G4, IVD, RAD21, ATP5PO, RAP1B, THOC5, NAA10, ITGAM, DDX5, U2AF1, GIPC1, NAT10, DHRS2, RAP2C, GNL3, SURF1, MYH9, COQ5, NOL10, NPC1, HSD17B10, NOL11, MCM4, RBM28, CRTAP, PIGK, NMT1, MYG1, PPP1CA, TOMM6, AURKB, PLEC, ATRN, RAP1A, MTDH, NUMA1, NEMP1, CLPP, NME1, GNS, DCAKD, ADPGK, ALDH18A1, POGZ, CD81, RPF2, SDHA, ALG5, SF3B3, TACO1, COQ9, VTI1B, TMED5, DTD1, IDH3A, SYVN1, MGMT, ANO10, SQOR, FDPS, RRP1, MAX, ZFPL1, RBX1, HSCB, ATRX, ALDOC, HNRNPL, IMP3, STAU1, HYOU1, UTP6, SARNP, GNAI3, GBF1, PEF1, EWSR1, LEMD2, OLA1, TRAM1, DAG1, DNM1L, TYRP1, VBP1, ASH2L, SLIRP, TRA2A, RAB5A, COX20, WDR46, PCCA, UQCRQ, CDC42, NCAM2, BANF1, DHRS1, SRSF1, NFS1, UFSP2, APOO, TDRKH, COPS6, DHX29, ERAP1, CALM3, TAP1, PRPS2, CARM1, EMC8, NUDT9, STT3B, COPE, ATP5PF, MPZL1, PPOX, CDS2, MED14, EMC1, APLP2, FUBP3, SAR1A, SRSF6, PRDX1, C5orf15, CNOT9, PARK7, NOC4L, PEX14, EEF1B2, ACADM, CPSF3, RDH11, TSNAX, YIPF5, SYT1, NDRG3, WDR18, VAMP3, KPNB1, LXN, SF3B2, LAMP1, TFF1, RBM5, TOP2A, MCTS1, BAX, COPB2, PWP2, ATAD2, MTCH1, TMX4, UQCRC1, MAZ, SPNS1, COX17, LIMA1, DHX9, ELOC, TMED4, POLR1C, IPO5, ORC3, BAZ1B, AP1M2, GDPD3, TPM1, UBAC2, CLN6, FYTTD1, PAK4, DDX3X, TRPM4, PCBP1, SNX2, SNRPD1, CBS, GAA, MPP7, CAPZB, RAB34, TBL2, HAGH, ENPP4, SNIP1, NGDN, MSMO1, CALR, AGK, BROX, HDHD5, RBM22, PAFAH1B1, SUDS3, TAMM41, ATP6AP2, POLR2D, NSUN4, OGA, ARF6, NCLN, ISY1, BRD7, ASAH1, PLRG1, FOXA1, YIPF3, NOA1, TMX2, ACBD3, UTP18, ACTG1, SULT2B1, NVL, RBM17, HAX1, CGAS, GET3, RAC3, RAB14, MSRB2, MYADM, TMA16, BLOC1S1, ACSF2, SSRP1, PEX19, PUM1, RFT1, ABCG2, ISCU, PIN4, VPS29, ECI1, FAM3C, COX7B, GRWD1, NXT1, ANXA11, PPP1CB, GOSR1, TIGAR, RBM25, TPD52L2, BNIP3, BRK1, SCRIB, ACSL4, RBM8A, YIPF6, RRP8, ACLY, IGF2R, NUCKS1, AIP, LARP7, RAN, GOLT1B, PDCD6, HMGB2, RAB21, MIA2, MYO1B, MAFK, RSL24D1, DNPEP, PSME2, RO60, MT-ATP6, DKC1, ODR4, SUMO2, HDAC1, FZD6, BUD31, SUMF2, TRIP6, PARD6B, CPT2, SLC25A32, PPM1G, PCNA, BCAM, MAP4, ACOT9, WDR77, MEN1, APMAP, DSG2, SMC3, XRN2, RAB24, SURF6, DDX54, COQ7, MTREX, TSN, FUS, LMF2, IGF1R, NUP35, RPP30, PEX16, TOMM22, CISD1, DPM1, CHTOP, LMNA, CRIP2, EBNA1BP2, PEX13, MT-CYB, RBM19, CDYL, SUZ12, DEK, KHSRP, GGCT, API5, NUP43, AP1M1, BTAF1, NOL7, PRPS1, MYO5C, INTS7, VDAC1, TASOR, ACTN4, ACAP1, RBBP7, PRDX3, MDN1, SNX5, PDIA4, EIF3C, RAB13, PPIC, VMP1, BAG3, RRAGA, PDXK, SYK, CUL1, GRHL2, STAG1, COX15, ADH5, TIMM21, TIAL1, NMD3, NOC3L, HDGF, SNX6, WDR12, QDPR, SF3A2, DHX36, MECP2, ELOB, AP2B1, CCAR2, ARRB1, PTBP3, PDPR, FSCN1, TMED1, DDX23, NPTN, WDR3, PSMD4, NDUFAF1, NUCB2, NUP50, TLN1, EIF2A, TTC1, PRORP, FCF1, RHOA, MTPAP, NIPBL, RIDA, XAB2, ACSF3, CTSV, CBX3, RAB12, CNNM4, SELENOT, CERS6, PTCD3, CDK1, SLC43A2, RHOF, GNAQ, MYO1D, RAB7A, VPS4A, PPIF, NUP88, HSDL1, EEF1D, APEX1, BNIP1, SAFB2, SMC4, NSUN5, PKP3, WDR36, AP2A2, SMARCB1, CHD3, CUL5, CSRP1, WDR43, ANXA4, COA6, P4HA2, BUB3, EIF3M, MYO1C, TIMM50, SNRPA, ACTN1, SET, MGST3, SDC4, GFRA1, LSM6, SPCS2, SNRPD3, WFS1, SLC25A15, ENAH, HINT3, LDHA, EIF3G, CSTF2, PXMP4, NASP, NCBP2, POLR1E, RBM14, CAP2, HMGN3, LAMP2, WDR82, MCU, RER1, SUPT4H1, NOP2, ABCE1, TOP1, SP3, RBM15, MGME1, DPY30, PPIH, EIF3E, PPP4C, DECR2, PUM3, MMAB, RP2, G6PD, FREM2, NUCB1, SAP18, TTC19, BCAS1, TECR, UTP15, SND1, LACTB, LRRC1, LSM3, PLK1, MTX3, ESYT1, PPP1R2, DCTN1, HNRNPC, CENPU, ALG2, TPM3, HSPB1, HMGA1, RALY, COA7, OXSM, PAF1, PPP2R1A, PSME1, BCAT2, MAGT1, SLC25A10, TBCB, HMGN1, SPRY4, NTPCR, MAP2, BMI1, MBD3, PTH2, AP1S1, RAB4A, HPDL, UBTF, UQCRC2, FDX1, GRSF1, PVR, SFXN2, LYRM4, CDIPT, PPT1, NACC1, CWC22, UFL1, GANAB, NAA15, RBMX, RCOR1, PPIE, CPSF4, POLR2C, NUP85, SAP30, ANXA5, PUM2, CMC1, STRN, PIGS, RBBP5, CRK, REEP4, FKBP8, NLE1, ADAR, ACSL1, AIMP1, EMG1, ALG12, KRR1, SREK1, OAT, QPCTL, CISD2, AURKA, FEN1, MIF, DDOST, DDX18, CERS4, CHCHD4, PPP5C, SMC1A, EIF3K, RHEB, KDM1A, FLOT2, TNPO1, SERF2, ACKR3, NOP10, MYCBP, ANXA7, MCM3, CKAP4, DHRS7, CBR4, SF3A1, TAP2, PSIP1, ERO1A, DEGS1, NKRF, TFG, AMFR, WDR1, MBD1, LAMB1, EHMT1, RBM39, HNRNPK, COPS8, ARF5, COX7C, SSBP1, GMFB, ATP6V1D, CDC5L, NUDT21, EIF3D, H2AZ2, NAT14, CEPT1, STAT3, SRPK1, SRPRB, NUP93, CMBL, ACBD5, CLPX, CLIC4, ARCN1, P4HA1, GNAI2, CD276, NOC2L, UBA6, DDX24, REEP3, CSK, ERG28, PEX3, SMNDC1, FLII, STIM1, RNPS1, HINT1, SFXN1, PRDX2, CDK2, EMC3, NOLC1, STX12, COQ3, CDC40, MYL6, RPN1, GDAP1, COA3, LEO1, VPS4B, DDX42, TIMM29, TRPM7, BACC1, LSG1, SRSF2, RABL3, UQCRB, HSPA9, RRP15, ACACA, JAGN1, LMAN1, PCCB, TBCA, DCXR, RHOG, BET1, BPTF, AP2S1, ROMO1, STX16, RDH14, FABP5, RAB6A, ALG6, CLIC3, RACK1, MYO5B, BOLA3, DLG3, CD46, BAG2, CTR9, GAR1, ECH1, MIPEP, MCAT, RPF1, COTL1, RRP7A, DNAJC19, FKBP3, SYMPK, PYGB, TPX2, IGSF3, PRRC1, IMP4, SAMM50, RBM10, SGMS1, GCSH, C6orf58, CD63, TMCO1, RAB6D, CBX5, MYO6, SURF4, XPO7, CCNY, COASY, DDX56, DDX17, MCCC2, CSTF3, PGK1, INTS10, F11R, LRIF1, BAG1, CYBC1, SKIC8, ARL8A, UQCC1, PHGDH, ALCAM, G3BP2, REXO4, CBX8, EEF1A1, DHX8, PSPC1, ARPC3, RAB2A, ZMAT2, PTK7, JPH1, SEC63, PLOD2, TPD52, MTA1, MDC1, HINT2, PHIP, RXRA, NRM, MTX1, EBP, MTPN, SPCS1, FKBP4, RTRAF, SCPEP1, MECR, CWC15, THEM6, MFN1, MAIP1, CCDC51, GRB2, CCN6, CD99, RHOT2, PPIG, CYRIB, FLNA
